Gene lists read by software from the paper's tables and supplementary files (Rummagene). Names were converted to human gene symbols, whatever the organism studied; row order is not kept.

Genes (8): CCR9, CXCR6, FYCO1, LIMD1, LZTFL1, SACM1L, SLC6A20, XCR1
Column: 13059_2021_2454_MOESM2_ESM.xlsx-S1-Unnamed_7; 13059_2021_2454_MOESM2_ESM.xlsx-S2-Unnamed_15; 13059_2021_2454_MOESM2_ESM.xlsx-S3A-Unnamed_7; 13059_2021_2454_MOESM2_ESM.xlsx-S3B-Unnamed_6; 13059_2021_2454_MOESM2_ESM.xlsx-S3B-Unnamed_7; and 2 more
Caption: mediate the genetic association, we first observed that the Solute Carrier Family 6 Member **2**  Additional file 2:. Supplementary tables S1-S3

Paper: PMC8381345
